Paper: PMC7428949
Source: Rummagene, which extracts columns of genes from supplementary tables. Genes are given as human symbols even where the study used another organism, and not in the table's order.

Column: BMRI2020-3451610.nxml--zGroup
Caption: difference of these 35 genes in cancer and normal samples can be seen in **Table 1**  Gene expression differential analysis in interleukin-4 and interleukin-13 signaling pathwaysNormalTNFAIP2GBP5IL18BPFOXO4VEGFASOCS7IL17FITGB2STAT3IL24FUT7IRF5IL10RABATF3POPDC3VEPH1ALOX5ITGB3BPCCL24MNDAHIF1ANIL12RB1ALOX5APIL23RJARID2STAT4CancerLBPICAM1IL17CSOD2NFKBIATNFAIP3CSF3
Genes (33): SOD2 TNFAIP2 STAT4 BATF3 IRF5 POPDC3 MNDA IL10RA LBP ALOX5AP HIF1AN SOCS7 FUT7 ALOX5 ICAM1 NFKBIA IL17C IL17F GBP5 VEPH1 CCL24 IL12RB1 ITGB3BP JARID2 CSF3 FOXO4 IL23R ITGB2 VEGFA TNFAIP3 IL24 STAT3 IL18BP
